Paper: PMC5324395 (part 1 of 2)
Gene lists read by software from the paper's tables and supplementary files (Rummagene). Names were converted to human gene symbols, whatever the organism studied; row order is not kept.

Column: srep43235-s1.xlsx-45_X_vs_46_XX_FDR_0_05-Target_gene
Caption: Supplementary Table S1
Genes (2437): ABAT, ABCA12, ABCA3, ABCA4, ABCA5, ABCA7, ABCA8, ABCB9, ABCC11, ABCC3, ABCC8, ABCG8, ABHD12B, ABHD2, ABHD4, ABLIM1, ABTB1, ABTB2, ACACA, ACBD3, ACE, ACKR3, ACOT4, ACOT6, ACOT8, ACR, ACSF2, ACSL1, ACSL3, ACSL5, ACSM1, ACSS2, ACSS3, ACTL7A, ACTRT2, ACVR1, ACVR2B, ADAM2, ADAM21, ADAM32, ADAM8, ADAMTS12, ADAMTS16, ADCK1, ADCY6, ADCY7, ADGB, ADGRB3, ADGRE1, ADGRE3, ADGRF5, ADGRG4, ADH6, ADH7, ADIG, ADSS1, AFDN, AFF4, AGBL2, AGFG2, AGPAT3, AGPAT4, AGR2, AGR3, AGRP, AGXT2, AHNAK, AK7, AKAP13, AKR1E2, ALDH2, ALDH8A1, ALDOC, ALG12, AMDHD1, AMELY, AMHR2, AMPD3, AMT, AMY1B, AMY1C, ANG, ANGPT4, ANK2, ANKH, ANKIB1, ANKRD11, ANKRD22, ANKRD29, ANKRD30A, ANKRD44, ANKRD53, ANKS4B, ANKZF1, ANO1, ANO3, ANTXR2, ANXA1, ANXA11, AP3D1, APAF1, APBB1, APBB2, APCDD1L, APLP1, APOBEC4, APOC1, APOH, APOL2, AQP10, AQP5, AREG, ARHGAP12, ARHGAP21, ARHGAP36, ARHGAP45, ARHGAP5, ARHGEF1, ARHGEF2, ARHGEF28, ARHGEF3, ARHGEF37, ARHGEF4, ARID3B, ARID4A, ARL5B, ARMC12, ARMC2, ARMH4, ARPC5, ARPC5L, ARRB1, ARRDC3, ARSA, ARSF, ARSI, ART3, ARX, ASAH1, ASAP3, ASB1, ASB11, ASB2, ASB3, ASB4, ASCL2, ASGR1, ASIC4, ASIP, ASPG, ASPN, ASTN1, ATE1, ATF2, ATF6, ATG16L2, ATL1, ATL2, ATOH1, ATOSA, ATOSB, ATP10A, ATP10B, ATP10D, ATP1B2, ATP2B4, ATP6V0A1, ATP6V0D2, ATP7A, ATP8A1, ATP8B2, ATP9A, ATXN1, AVP, AVPR1B, AXIN1, B3GNT3, B3GNT4, B3GNT5, B3GNT8, B4GALT5, B4GALT6, BAAT, BACH2, BAK1, BARX2, BATF2, BAZ2B, BBS9, BBX, BCHE, BCL2A1, BCL6, BCL7A, BEX2, BEX5, BFSP2, BHLHE22, BHLHE40, BHLHE41, BIK, BIN1, BKGD, BLTP1, BMAL1, BMP1, BMP2, BNC1, BORCS5, BPIFA1, BPTF, BPY2, BPY2B, BPY2C, BRAT1, BRCA1, BSN, BTBD17, BTBD2, BTBD9, BTLA, BTN2A1, BTN3A1, BTN3A3, C10orf71, C11orf52, C11orf65, C12orf56, C12orf60, C16orf46, C16orf54, C17orf100, C17orf78, C19orf18, C19orf73, C1QA, C1QTNF1, C1S, C2, C20orf141, C20orf173, C20orf96, C2CD3, C2orf81, C3orf49, C4orf17, C5AR1, C6orf132, C6orf141, C6orf58, C7orf33, C8A, C8G, CA12, CA14, CA3, CA5A, CA5B, CABP1, CABP5, CACNA1B, CACNA2D4, CACNB3, CACNG1, CACNG4, CACNG8, CADPS2, CALB2, CALHM3, CALHM5, CALML5, CALML6, CAPN11, CAPN13, CAPS2, CARNS1, CASKIN2, CASP14, CASQ1, CATSPERB, CBLN4, CBX4, CC2D2B, CCDC110, CCDC112, CCDC120, CCDC141, CCDC146, CCDC186, CCDC191, CCDC196, CCDC30, CCDC38, CCDC42, CCDC69, CCDC88C, CCER1, CCL14, CCL15, CCL19, CCL20, CCL24, CCL25, CCL26, CCN4, CCN6, CCNA1, CCND2, CCNG2, CCNP, CCPG1, CCR2, CCR4, CCR7, CCR9, CCSAP, CD101, CD14, CD160, CD177, CD1D, CD22, CD226, CD27, CD276, CD300C, CD33, CD34, CD36, CD37, CD38, CD46, CD5L, CD69, CD79A, CD8A, CD9, CD96, CD99L2, CDA, CDC42BPA, CDC42EP4, CDC50B, CDCP1, CDH11, CDH19, CDH20, CDH3, CDH5, CDHR2, CDHR5, CDK17, CDK18, CDK19, CDK20, CDKN1A, CDKN1C, CDON, CDRT15L2, CDRT4, CDS1, CDX2, CDX4, CEACAM21, CEACAM3, CEACAM5, CEACAM8, CEL, CELA3B, CELF4, CELSR3, CEND1, CEP85L, CERCAM, CFAP47, CFAP58, CFAP65, CFAP70, CFB, CFHR2, CFI, CFP, CFTR, CGA, CGNL1, CHAC1, CHAT, CHCT1, CHD6, CHI3L2, CHL1, CHRDL2, CHRFAM7A, CHRM2, CHRM3, CHRNA7, CHRNB4, CHST6, CHST8, CHST9, CIITA, CIMAP1B, CIMAP1C, CIMIP1, CIMIP4, CITED2, CLBA1, CLCA4, CLCN2, CLCN3, CLCN6, CLDN1, CLDN12, CLDN14, CLDN4, CLDN7, CLEC11A, CLEC14A, CLEC3B, CLIC2, CLIC3, CLIC4, CLIP2, CLIP3, CLMN, CMTM1, CMTM3, CMTR1, CNDP1, CNFN, CNGB1, CNIH2, CNIH3, CNMD, CNTNAP3, CNTNAP3B, COG3, COL10A1, COL11A1, COL15A1, COL21A1, COL3A1, COL4A5, COL6A1, COL6A5, COL6A6, COL8A2, COL9A2, COL9A3, COLEC10, COLQ, COPA, COPG1, CORO1C, CORO2B, CORO7, COXFA4L2, CPAMD8, CPE, CPEB2, CPEB4, CPNE4, CPNE5, CPNE6, CPO, CPT1B, CRABP1, CRB2, CRB3, CREB5, CREBRF, CRHR2, CRIP2, CRISPLD2, CRK, CRNN, CRTAM, CRYBA1, CRYBA2, CRYBG2, CRYGC, CRYGN, CRYGS, CSF1, CSGALNACT1, CSN3, CST1, CST2, CST3, CST4, CST6, CST9L, CT55, CTDP1, CTDSP2, CTH, CTHRC1, CTNNBIP1, CTNND1, CTRB1, CTRB2, CTSD, CTSF, CTSW, CTXN1, CUEDC1, CUL7, CUL9, CXCL16, CXCL2, CXCL3, CXCL8, CXCL9, CXCR1, CXCR2, CXorf58, CYB561, CYGB, CYP19A1, CYP21A2, CYP26A1, CYP27C1, CYP2E1, CYP2F1, CYP39A1, CYP3A5, CYP4F22, CYP51A1, CYP7A1, CYP7B1, CYRIA, CYSLTR1, CYTH1, CYTH3, CYTIP, CYTL1, CYYR1, DAAM1, DAB2, DACH1, DACT1, DAGLA, DAP, DAPK2, DAZL, DBH, DCAF4L2, DCAF5, DCAKD, DCHS2, DCP2, DCST2, DCSTAMP, DDIT3, DDN, DDR1, DEFA4, DEFB104A, DEFB104B, DEFB106A, DEFB106B, DEFB118, DEFB123, DEFB126, DEFB132, DEFB4A, DEFB4B, DENND3, DEPDC5, DEPP1, DHCR24, DHCR7, DHH, DHRS3, DHX32, DIO1, DIP2A, DIP2C, DIRAS1, DISP1, DKK2, DKK4, DLG2, DLG3, DLL1, DLX5, DMBX1, DMGDH, DMPK, DMRT3, DMXL1, DNAAF19, DNAAF2, DNAAF3, DNAAF8, DNAAF9, DNAH3, DNAJB14, DNAJB9, DNAJC13, DNAJC3, DNAJC5G, DNAL4, DNALI1, DNASE1L3, DNASE2B, DNMBP, DNMT3B, DOCK11, DOCK6, DOCK9, DOK6, DOP1B, DORIP1, DPY19L2, DPYSL5, DRD5, DRICH1, DSC2, DST, DTX1, DUOXA1, DUSP16, DUSP22, DUSP3, DUSP5, DUSP6, DYDC1, DYNC1I1, DYNC2I1, DYNLRB2, DYRK1A, DYRK1B, E2F5, E2F7, EBF1, ECE1, EDDM3B, EDEM1, EDEM2, EDEM3, EEA1, EEIG1, EFCAB13, EFCAB5, EFNA1, EFNA2, EFNA5, EGFLAM, EGFR, EGLN1, EGR3, EHBP1L1, EHF, EIF2AK3, EIF4EBP1, EIF4ENIF1, ELAPOR2, ELAVL1, ELOB, ELOVL6, EMCN, EMILIN3, EMP1, EMX2, ENDOU, ENHO, ENTHD1, ENTPD3, ENTPD4, ENTREP2, EPB41L4A, EPCIP, EPHA1, EPHA4, EPHB4, EPN2, EPOR, ERAP1, ERBB2, ERBB3, ERC1, ERCC6L2, EREG, ERMP1, ERO1B, ESAM, ESR2, ESRP1, ESRRB, ESX1, ETV1, ETV5, EVC, EXD2, EXD3, EXTL3, F10, F11R, F13B, FAAH2, FABP1, FABP4, FABP6, FADS1, FADS2, FAM110C, FAM114A1, FAM120B, FAM124B, FAM131C, FAM135A, FAM149A, FAM151A, FAM187A, FAM216B, FAM219B, FAM227B, FAM3B, FAM47C, FBLIM1, FBLN2, FBLN5, FBN2, FBP2, FBXL8, FCGRT, FCHSD1, FCRL4, FCRLA, FDFT1, FFAR1, FGD2, FGD3, FGD6, FGF10, FGF11, FGF16, FGF17, FGF23, FGF4, FGF8, FGFBP3, FGFRL1, FGL2, FHIP1B, FHL1, FIBCD1, FICD, FIG4, FILIP1L, FIZ1, FKBP14, FKBP7, FKBP8, FLG2, FLT3, FLYWCH1, FN3K, FNDC1, FNDC3B, FNDC7, FNDC9, FOLR2, FOS, FOXA2, FOXA3, FOXD2, FOXD3, FOXI1, FOXO1, FOXO3, FOXO4, FOXP1, FOXQ1, FPGT, FPGT-TNNI3K, FPR1, FREM1, FRK, FRMD1, FRMD4B, FSCB, FSCN2, FTCD, FUT9, FXYD4, FYB2, FZD1, FZD10, FZD8, G2E3, G6PD, GAB2, GAB3, GABARAPL1, GABBR1, GABRA1, GABRP, GABRQ, GAGE1, GAGE12B, GAGE12D, GAGE12E, GAGE12H, GAGE2C, GAGE2D, GAGE2E, GAL3ST4, GALNT12, GALNT5, GALNTL5, GAPDHS, GARIN1A, GAS2L2, GASK1B, GATA1, GATA5, GBP2, GBX2, GC, GCH1, GCK, GCNT2, GCNT3, GCNT4, GDF10, GDF15, GDF5, GDF9, GDPD1, GEM, GFAP, GFPT1, GGT5, GIMAP2, GIP, GIPC2, GJA8, GJB1, GJB2, GJB4, GJB5, GJB6, GLCCI1, GLG1, GLI1, GLRA2, GLS, GLS2, GLTPD2, GNA14, GNG8, GNGT1, GNGT2, GNMT, GNS, GOLGA6A, GOLGA6C, GOLGA6L9, GOLGA8A, GOLGA8B, GOLGB1, GOT1L1, GP9, GPBAR1, GPD2, GPER1, GPIHBP1, GPR108, GPR153, GPR15LG, GPR162, GPR17, GPR22, GPR34, GPR37, GPR37L1, GPR50, GPR82, GPR87, GPRC5C, GPRIN2, GPX2, GRB10, GRB7, GREB1, GRHL3, GRIA1, GRIK4, GRIN2D, GRIP2, GRM3, GRM5, GSDMB, GSG1L, GSN, GTSF1L, GUCA2B, GUCY1A2, GULP1, GXYLT1, GZMK, H2AP, H3C3, H4C13, H4C9, H6PD, HACD4, HAPLN1, HAPLN2, HAVCR1, HBE1, HBP1, HCAR1, HCRTR1, HCST, HDAC6, HEATR5B, HEATR9, HECTD1, HECTD2, HECTD4, HERPUD1, HES2, HEY1, HFM1, HGD, HGFAC, HHATL, HIC1, HIP1R, HIPK3, HLA-DMA, HLA-DRB5, HMBOX1, HMCN1, HMGA1, HMGB3, HMGCLL1, HMGCR, HMGCS1, HMOX1, HOOK1, HORMAD2, HOXA11, HOXA2, HOXB1, HOXC4, HOXC6, HOXD10, HPDL, HRC, HRCT1, HRH2, HRH4, HS6ST3, HSD11B1, HSD17B3, HSD17B7, HSD3B2, HSD3B7, HSH2D, HSP90B1, HSPA1A, HSPA1B, HSPA1L, HSPA5, HSPB3, HSPG2, HTN3, HTR1A, HTR1D, HTR7, HTRA3, HTRA4, HYOU1, IAPP, IBTK, ICAM1, ID4, IDH1, IDUA, IFI16, IFITM1, IFNA21, IFT122, IFT81, IGDCC4, IGF1R, IGF2BP2, IGFBP2, IGFBP4, IGIP, IGLON5, IGSF10, IGSF21, IKBKB, IL17A, IL17RD, IL18BP, IL1A, IL21R, IL22, IL25, IL27, IL31RA, IL33, IL36RN, IL37, IL4, IL5, IL6, IL6ST, IL7, ILDR1, INAVA, ING4, INHBB, INHBE, INO80B, INPP5F, INPPL1, INSC, INSIG1, INSIG2, INSL5, INSM2, INSYN2A, IPMK, IRAK2, IRF2, IRF6, IRX2, ISG20, ITGA1, ITGA10, ITGA2, ITGB2, ITGB4, ITGB5, ITGB6, ITGB8, ITIH1, ITPR1, ITPR2, ITPRIP, IVL, IYD, JAG2, JAK2, JAK3, JAKMIP1, JAKMIP2, JAKMIP3, JMY, JUND, JUP, KALRN, KANK1, KAT6B, KCNA4, KCNC1, KCNE5, KCNH1, KCNH2, KCNH3, KCNH4, KCNH8, KCNJ9, KCNK4, KCNK5, KCNK7, KCNK9, KCNT2, KCTD12, KCTD17, KDF1, KDM4B, KDM4C, KDM5A, KDM5B, KDM5D, KDM6B, KDM7A, KDR, KERA, KHDC3L, KHDRBS2, KIAA0319L, KIAA0825, KIAA1217, KIAA1328, KIF13B, KIF17, KIF27, KIFC2, KIRREL1, KIT, KL, KLC4, KLF13, KLF3, KLF4, KLF7, KLF8, KLF9, KLHDC1, KLHDC7B, KLHL1, KLHL11, KLHL17, KLHL24, KLHL28, KLHL32, KLHL34, KLHL35, KLHL4, KLHL5, KLK11, KLK3, KLK7, KLRB1, KLRC1, KLRC2, KLRC3, KLRC4, KLRF1, KLRK1, KRCC1, KRT19, KRT32, KRT38, KRT4, KRT5, KRT71, KRT72, KRTAP10-12, KRTAP10-2, KRTAP10-4, KRTAP10-6, KRTAP3-2, KRTAP3-3, KRTAP4-2, KRTAP4-4, KRTAP4-6, KRTAP9-8, L1CAM, LAIR2, LAMA5, LAMB1, LAPTM5, LATS1, LBP, LCA5, LCK, LCN1, LCNL1, LCOR, LDAF1, LDLR, LEMD3, LENG9, LEPR, LFNG, LGALS9, LGALS9B, LGALS9C, LGR6, LHPP, LHX6, LHX9, LIF, LIFR, LILRA1, LILRA3, LILRA5, LILRB4, LILRB5, LIM2, LIN28A, LIN7A, LINGO3, LIPA, LIPG, LLGL2, LMBRD1, LMBRD2, LMCD1, LMLN, LMO3, LMOD1, LMOD3, LMTK1, LMTK2, LONRF1, LONRF2, LOX, LOXL1, LOXL4, LPCAT1, LPIN1, LPIN2, LPIN3, LRAT, LRATD2, LRCH2, LRP1, LRP10, LRP1B, LRP5, LRP6, LRRC17, LRRC19, LRRC32, LRRC36, LRRC4, LRRC41, LRRC70, LRRC75A, LRRC8A, LRRK2, LRRN1, LSAMP, LSP1, LSS, LTBP1, LTBP2, LTBP4, LTC4S, LTK, LTN1, LURAP1L, LY6H, LYL1, LYPD3, LYPD4, LYST, LYZL1, LYZL2, LZTFL1, LZTS2, MACF1, MAFB, MAFF, MAGEB1, MAGED2, MAGED4, MAGED4B, MAGI1, MAL2, MAML2, MAMLD1, MAN1A1, MANBA, MANSC1, MAP1LC3A, MAP1LC3B, MAP2, MAP2K5, MAP3K8, MAPK4, MAPK8, MARCKSL1, MARF1, MARK4, MAST1, MAT1A, MATK, MBD5, MBNL2, MCHR2, MCMDC2, MCPH1, MDFI, MDGA2, MED24, MEF2A, MEGF11, MEGF9, MEIS3, MEOX2, MEPE, MERTK, MFGE8, MFNG, MFSD6, MFSD6L, MGA, MGAT3, MGAT4A, MGP, MIA2, MIB2, MINDY2, MKNK2, MLC1, MLN, MLXIP, MLYCD, MMAB, MMD, MMEL1, MMP14, MMP17, MMP2, MMP20, MMRN1, MN1, MNMIP1, MOB3A, MOCOS, MOV10L1, MPDZ, MPIG6B, MPND, MPPED2, MRGPRX3, MS4A14, MS4A2, MS4A6E, MSLN, MSMO1, MSS51, MTA2, MTUS1, MUC1, MUC15, MUC3A, MUC4, MUC5AC, MUC5B, MUC6, MXD1, MXD4, MXI1, MXRA8, MYBPH, MYC, MYCL, MYCT1, MYL11, MYO18A, MYO3B, MYO6, MYO7A, MYO9B, MYOD1, MYOT, MYPN, MYT1L, NAALAD2, NAB1, NAB2, NANOG, NBEA, NCAM2, NCF4, NCOA3, NCOR2, NDP, NDRG1, NDST3, NDUFB6, NECAB1, NECTIN2, NEFH, NEFM, NEIL1, NEURL2, NEURL3, NEUROD2, NEUROD4, NEUROG1, NF1, NFAT5, NFIL3, NFKBIA, NFKBIZ, NGFR, NHERF1, NHLRC3, NHSL3, NINL, NIPSNAP1, NKAIN1, NKAIN2, NKG7, NKTR, NKX3-2, NLGN4Y, NLRC4, NLRP1, NLRP10, NLRP13, NLRP14, NLRP2, NLRP7, NNT, NOBOX, NOL4, NOP16, NOS3, NOTCH3, NOVA1, NPAS1, NPAS2, NPC1, NPEPL1, NPHS2, NPR3, NPY, NPY1R, NR1D1, NR1D2, NR2F6, NR3C2, NR4A1, NR4A2, NR4A3, NRIP2, NRK, NRP1, NRP2, NSG2, NT5C1A, NT5DC3, NTF3, NTN3, NTN4, NTRK2, NTRK3, NTSR1, NUCB1, NUMA1, NUMB, NUP210, NUP62CL, NUPR1, NXF3, NXNL2, OAS1, OAS2, OCLN, OGDH, OGDHL, OLFM4, OLFML2A, OLFML3, OLIG3, OMA1, OOSP2, OPN1LW, OPN1MW, OPN1MW2, OPN1SW, OPTN, OR11A1, OR1C1, OR1J2, OR1R1, OR2J1, OR2J3, OR2L2, OR2W1, OR3A1, OR3A2, OR51B5, OR6B1, OR7A17, OR8B2, OR8B3, OR8D2, ORAI3, OSBP, OSMR, OSTM1, OTOGL, OTOR, OTUB2, OTUD1, OVGP1, OXGR1, P2RX1, P2RX4, P2RY2, P3H3, P4HA1, P4HA3, PABPC1L, PADI4, PAGE2B, PAH, PAK3, PANX1, PAQR6, PAQR8, PARD6B, PARP10, PARP11, PARP15, PBXIP1, PC, PCBP3, PCDHB10, PCDHB15, PCDHGA1, PCDHGA10, PCDHGA2, PCDHGA8, PCDHGC3, PCDHGC4, PCDHGC5, PCED1A, PCMTD1, PCSK4, PCSK9, PCYOX1, PCYT2, PDCD4, PDE2A, PDE4A, PDE4D, PDE5A, PDE6G, PDE6H, PDE8B, PDIA4, PDK4, PDLIM4, PDP1, PDPK1, PDZD2, PDZD4, PDZD8, PEBP4, PEG3, PELI2, PELP1, PER1, PFKFB4, PGAP6, PGBDF, PGGHG, PGLYRP1, PGM5, PHF21A, PHF8, PHYHIP, PIGN, PIK3C2A, PIK3C2B, PIK3CA, PIM1, PIP5KL1, PITPNC1, PITPNM2, PIWIL4, PJA2, PKD2L1, PKHD1L1, PLA2G10, PLA2G2E, PLA2G7, PLAC8L1, PLAT, PLCD1, PLCD3, PLCE1, PLCG2, PLD3, PLD4, PLEKHA1, PLEKHA4, PLEKHA7, PLEKHB1, PLEKHF1, PLEKHG1, PLEKHG3, PLEKHG4, PLEKHH2, PLEKHH3, PLIN4, PLK3, PLLP, PLPP3, PLPPR5, PLSCR4, PLTP, PLXNA1, PLXNA3, PLXNA4, PLXNC1, PLXND1, PMEL, PML, PNLDC1, PNLIP, PNLIPRP2, PNLIPRP3, PNPLA3, PNPLA6, PNRC1, PODN, PODXL2, POFUT2, POFUT4, POLD4, POLK, POLM, POLN, POMC, PON3, POPDC2, POR, POU2F3, POU6F1, POU6F2, PPARA, PPARGC1A, PPBP, PPFIA2, PPFIA4, PPFIBP1, PPL, PPM1E, PPM1H, PPM1L, PPP1R10, PPP1R17, PPP1R1A, PPP1R36, PPP1R3B, PPP1R3C, PPP1R3D, PPP1R9A, PPP2R5A, PPP3R2, PRAMEF1, PRAMEF10, PRAMEF13, PRAMEF14, PRAMEF17, PRAMEF2, PRDM11, PREX2, PRG3, PRH2, PRICKLE2, PRKCG, PRKG2, PRKN, PROS1, PROX1, PROX2, PRPF40B, PRR15L, PRR35, PRRG2, PRSS53, PRSS8, PSAP, PSORS1C1, PSPN, PTAFR, PTGDS, PTGES, PTGS2, PTH, PTH2, PTK2B, PTPN14, PTPN7, PTPRA, PTPRE, PTPRH, PTPRJ, PTPRM, PTPRN2, PTPRT, PTPRU, PUM2, PUS10, PXDC1, PXN, PXYLP1, PYGB, PYGM, PYROXD2, QPRT, R3HDML, RAB11FIP1, RAB26, RAB37, RAB3C, RAB3D, RAB40A, RAB4B, RAB5B, RAB6A, RADX, RALGAPA2, RALGDS, RALGPS2, RAPGEF2, RAPGEF3, RAPGEF4, RARA, RARG, RARRES2, RASA1, RASA2, RASA3, RASA4B, RASD1, RASGEF1A, RASGEF1C, RASGRP1, RASIP1, RASL10A, RASSF5, RASSF6, RASSF8, RB1, RBAK, RBCK1, RBL2, RBM17, RBM43, RBM46, RBM47, RBMY1D, RBMY1F, RBP1, RCAN1, RCSD1, RCVRN, RDH5, RECK, REDIC1, REEP3, REM1, REN, REPS2, RERG, RERGL, RESF1, REST, RFTN2, RFX2, RFX3, RGCC, RGL2, RGPD1, RGPD2, RGPD3, RGPD4, RGPD8, RGS13, RGS16, RGS18, RGS22, RGS7BP, RGS8, RHBDF2, RHOB, RHOBTB1, RHOQ, RHOT1, RICTOR, RIIAD1, RIPOR3, RIPPLY2, RNASE2, RNASE4, RNASEL, RNF121, RNF144A, RNF157, RNF183, RNF186, RNF19B, RNF213, RNF214, RNF38, RNF43, RNF44, ROBO4, ROR2, RORA, RORB, RORC, RP1, RP1L1, RPE65, RPH3AL, RPS6KA2, RPS6KA6, RRAD, RRBP1, RSPH4A, RSPH9, RSPO1, RSPO2, RSPO3, RSPO4, RTBDN, RTN2, RTP1, RUBCNL, RUFY2, RUNDC3B, RXFP3, RXRB, RYR2, S100A5, S100Z, SACK1B, SAG, SALL4, SAMD8, SASH1, SAT1, SATB1, SBF2, SCAMP1, SCARA5, SCD, SCG3, SCGB1D1, SCGB2A2, SCGB3A1, SCIMP, SCIN, SCN1B, SCN3A, SCN3B, SCN4A, SCN9A, SCNN1D, SCRG1, SDC3, SDCCAG8, SDF2L1, SDR16C5, SEC14L3, SEC14L4, SEC16B, SEC24C, SEC24D, SEC61A1, SEL1L, SEL1L3, SELENBP1, SELPLG, SEMA3B, SEMA4B, SEMA4D, SERINC2, SERPINA1, SERPINA3, SERPINB1, SERPINB10, SERPINB5, SERPINB9, SERPIND1, SERPINF1, SERPING1, SESN2, SESN3, SETX, SFRP1, SFTPD, SGCD, SH2B3, SH2D3A, SH2D3C, SH2D6, SH3BP1, SH3PXD2A, SH3PXD2B, SH3TC2, SHANK1, SHC3, SHC4, SHH, SHISA4, SHISAL1, SHOC1, SHOC2, SHROOM3, SHROOM4, SIGIRR, SIGLEC16, SIGLEC5, SIGLEC8, SIN3B, SIRT5, SIRT7, SIX6, SKAP2, SLA2, SLC10A7, SLC12A3, SLC12A7, SLC13A4, SLC16A4, SLC16A6, SLC17A1, SLC17A2, SLC17A3, SLC17A5, SLC17A7, SLC1A1, SLC1A4, SLC1A5, SLC22A15, SLC22A16, SLC22A2, SLC25A1, SLC25A18, SLC25A23, SLC25A30, SLC25A31, SLC25A41, SLC26A3, SLC26A7, SLC27A1, SLC27A6, SLC29A3, SLC2A10, SLC2A11, SLC2A12, SLC2A13, SLC2A14, SLC2A3, SLC2A4, SLC30A2, SLC33A1, SLC34A2, SLC35E2B, SLC37A1, SLC37A2, SLC38A2, SLC38A4, SLC39A12, SLC39A2, SLC44A5, SLC45A1, SLC46A2, SLC46A3, SLC4A8, SLC52A1, SLC5A1, SLC5A10, SLC5A3, SLC5A4, SLC67A1, SLC6A12, SLC6A16, SLC6A4, SLC6A6, SLC6A9, SLC7A13, SLC7A9, SLC9A7, SLCO1B1, SLCO4A1, SLCO4C1, SLFN5, SLITRK1, SLPI, SMAD3, SMG1, SMG7, SMIM43, SMOC2, SMPDL3A, SMTNL1, SMTNL2, SMYD1, SNAI1, SNAP91, SNCB, SNCG, SNED1, SNTB1, SNTN, SNX29, SNX32, SNX4, SNX9, SOAT2, SOBP, SORBS2, SORCS3, SOS2, SOST, SOSTDC1, SOX1, SOX13, SOX18, SOX4, SOX5, SOX9, SP1, SP4, SPACA3, SPAG9, SPATA18, SPATA20, SPATA3, SPATA31H1, SPATA6, SPATA6L, SPATA9, SPDEF, SPDYA, SPEM2, SPIC, SPINK5, SPINK7, SPIRE1, SPMAP1, SPMIP2, SPMIP4, SPMIP6, SPNS2, SPO11, SPP1, SPPL2C, SPRED1, SPRR2G, SPRR3, SPRY4, SPSB1, SPTB, SPTBN2, SPTBN5, SQLE, SQSTM1, SREBF1, SREBF2, SRGAP1, SRGAP2C, SRL, SRPK3, SRRM3, SRSF12, SSPN, ST14, ST3GAL5, ST6GAL1, ST6GALNAC1, ST8SIA4, STARD5, STARD6, STAT2, STAT6, STOX1, STX19, STX1A, SULT1C2, SULT2A1, SUSD3, SVIL, SWT1, SYCP2L, SYN1, SYNE3, SYNGR3, SYNPO2, SYNPR, SYP, SYT1, SYT12, SYT14, SYT17, SYT5, SYTL1, SYVN1, TAAR2, TAC4, TACC2, TACR2, TACR3, TACSTD2, TAF1, TAF8, TAMALIN, TANC2, TAPT1, TBATA, TBC1D17, TBC1D22B, TBC1D28, TBC1D8, TBC1D8B, TBCK, TBKBP1, TBL1X, TBX15, TBX19, TBX22, TBX5, TBXAS1, TCEA3, TCEAL7, TCIM, TCP11L2, TDRD5, TEAD2, TECPR1, TECTB, TEKT1, TEKT3, TEKT4, TENT5C, TERT, TESPA1, TET2, TEX101, TEX13B, TEX36, TEX55, TF, TFAP2B, TFAP4, TFE3, TFF2, TFPI, TGFB2, TGFBR2, TGIF2LX, TGIF2LY, THAP3, THBD, THBS3, THEMIS2, THSD4, TIAM1, TIGD3, TIMP3, TJP3, TK2, TKTL1, TLE4, TLL1, TLNRD1, TLR1, TLR2, TLR4, TLX3, TM7SF2, TMC6, TMC8, TMCC2, TMCC3, TMEFF2, TMEM101, TMEM120A, TMEM130, TMEM132C, TMEM135, TMEM140, TMEM154, TMEM163, TMEM170B, TMEM178A, TMEM181, TMEM190, TMEM198, TMEM217, TMEM239, TMEM25, TMEM41B, TMEM45B, TMEM53, TMEM63B, TMEM86B, TMEM87B, TMEM8B, TMEM94, TMOD2, TMOD4, TMPRSS11D, TMPRSS12, TMPRSS13, TMTC2, TNC, TNFAIP2, TNFRSF10D, TNFRSF9, TNFSF9, TNIK, TNKS2, TNNC1, TNNI1, TNNT2, TNPO2, TNS1, TNS2, TNS4, TOGARAM2, TOR1AIP2, TOX2, TP53, TP53AIP1, TP53INP1, TPCN1, TPD52L1, TPO, TPPP3, TRAFD1, TRANK1, TRARG1, TRDN, TREH, TRERF1, TRIB1, TRIB3, TRIM16, TRIM2, TRIM22, TRIM29, TRIM3, TRIM40, TRIM50, TRIM63, TRIM69, TRIM73, TRIM74, TRIM8, TRIM9, TRPC1, TRPC5OS, TRPM4, TRPM8, TRPV4, TRRAP, TSC1, TSC22D3, TSHR, TSLP, TSNARE1, TSPAN15, TSPAN5, TSPOAP1, TSPYL2, TSTD1, TSTD2, TTC21A, TTC23L, TTC29, TTC3, TTC39B, TTC6, TTLL1, TTLL13, TTLL5, TTYH2, TUBA8, TUBGCP6, TULP3, TULP4, TUT7, UBD, UBE2F, UBE2O, UBE4B, UBN1, UBR2, UBXN7, UCMA, UGCG, UGDH, UGGT1, UGT2B17, UGT2B4, UHMK1, UHRF2, ULK1, ULK2, UNC13D, UNC5C, UNC5CL, UNC93B1, URB1, USF2, USH1C, USH2A, USO1, USP29, USP44, UST, UTS2, UVSSA, VAMP5, VANGL2, VASH1, VASN, VAT1, VAT1L, VEGFA, VEGFD, VILL, VIP, VLDLR, VMO1, VN1R1, VNN2, VPREB3, VPS13B, VPS16, VPS26C, VPS39, VPS8, VSTM2L, VTCN1, VTN, VWA7, WASHC4, WBP1, WBP1L, WBP2, WBP2NL, WDFY4, WDR17, WDR19, WDR59, WDR86, WFDC11, WFDC3, WFIKKN1, WHRN, WIF1, WNT10B, WNT3, WNT7B, WNT9A, WWTR1, XAF1, XIRP1, XIRP2, XKR4, XKR6, XKRX, XRN1, XRRA1, YBX2, YES1, YOD1, YPEL2, YPEL3, YPEL5, ZBED2, ZBTB1, ZBTB10, ZBTB20, ZBTB32, ZBTB7B, ZBTB7C, ZC3H11A, ZC3H11B, ZC3H12A, ZCCHC13, ZCCHC24, ZCWPW2, ZDHHC11, ZDHHC14, ZDHHC15, ZDHHC19, ZDHHC20, ZEB1, ZER1, ZFAND1, ZFAND3, ZFP2, ZFP28, ZFP3, ZFP41, ZFP57, ZFYVE1, ZFYVE28, ZG16B, ZKSCAN2, ZMAT1, ZMIZ1, ZNF135, ZNF148, ZNF157, ZNF175, ZNF221, ZNF251, ZNF280D, ZNF292, ZNF334, ZNF341, ZNF37A, ZNF442, ZNF451, ZNF460, ZNF461, ZNF467, ZNF474, ZNF503, ZNF518A, ZNF558, ZNF563, ZNF568, ZNF572, ZNF579, ZNF597, ZNF598, ZNF605, ZNF609, ZNF641, ZNF654, ZNF660, ZNF678, ZNF711, ZNF747, ZNF76, ZNF771, ZNF776, ZNF800, ZNF804B, ZNF821, ZNF827, ZNF829, ZNF83, ZNF843, ZNF862, ZPBP, ZPBP2, ZPLD1, ZSCAN23

Column: srep43235-s1.xlsx-46_XX_vs_47_XXX_FDR_0_05-Gene
Caption: Supplementary Table S1
Genes (49): ARID3B, ARPC5, ATL2, ATXN1, BAK1, CD34, CDKN1A, CLDN12, CORO1C, CREB5, CRK, DUSP3, E2F7, EIF4EBP1, ELAVL1, ELOB, ERBB2, ERBB3, ERMP1, HOXC4, KLF13, LIF, LIN28A, MAPK8, MTUS1, NDUFB6, NOP16, NR1D2, NTRK3, OMA1, OSTM1, PANX1, PARD6B, PDPK1, PUM2, RARA, RBAK, RBM17, SLC1A5, SNX4, TMEM101, TNPO2, TP53, VEGFA, YES1, YOD1, ZBTB10, ZFAND1, ZNF776

Column: srep43235-s2.xlsx-46_XX_vs_47_XXX-Target_gene
Caption: Supplementary Table S2
Genes (71): ARID3B, ARPC5, ATL2, ATXN1, BAK1, BCL2, BCL2L1, BCL2L11, BMPR2, CCL4, CCND1, CD34, CDK6, CDKN1A, CDKN2A, CLDN12, COL1A2, CORO1C, CREB5, CRK, DUSP3, E2F3, E2F7, EIF4EBP1, ELAVL1, ELOB, ERBB2, ERBB3, ERMP1, ETV6, GALNT1, HMGA2, HOXC4, IGF2BP1, KLF13, KRAS, KRT7, LIF, LIN28A, MAPK8, MECP2, MTUS1, MYC, NDUFB6, NOP16, NOTCH1, NR1D2, NTRK3, OMA1, OSTM1, PANX1, PARD6B, PDPK1, PUM2, RARA, RBAK, RBM17, SKI, SLC1A5, SNX4, SOX4, TMEM101, TNPO2, TP53, VEGFA, WEE1, YES1, YOD1, ZBTB10, ZFAND1, ZNF776
